Paper: PMC7417788 (part 1 of 7)
Source: Rummagene, which extracts columns of genes from supplementary tables. Genes are given as human symbols even where the study used another organism, and not in the table's order.

Column: 13238_2020_762_MOESM2_ESM.xls-Supplementary_Table_2-Supplementary_Table_2_CyTOF_antibodies
Caption: Supplementary material 2 (XLS 3266 kb)
Genes (19): IL3RA, CD14, CCR7, CCR4, NCAM1, CXCR3, CXCR5, KLRB1, CD38, CD19, PTPRC, ITGAX, CD4, IL7R, CCR6, CD27, B3GAT1, CD8A, PTGDR2

Column: 13238_2020_762_MOESM2_ESM.xls-Supplementary_Table_4A-Unnamed_1
Caption: Supplementary material 2 (XLS 3266 kb)
Genes (914): EPC1, STK4, ATM, RNASET2, ITGB7, MSC, NDUFB7, IL6ST, NOG, SELENOW, TNFRSF1B, G3BP1, ZRANB2, NSF, MYLIP, DGKD, AIF1, CAND1, INO80E, UHMK1, PAQR8, KDELR1, KRTCAP2, NAA16, ZNF397, ENOSF1, NKTR, CCAR1, CCL5, MT1E, PLSCR3, CSNK2B, NOL7, UQCRC1, ERGIC2, LY6E, PRSS23, IDH2, TNFRSF4, XPO1, NAA10, PRKCA, DCAF8, ZC3HAV1, ALDOA, SLC25A36, GZMB, CD58, EMC4, TAF15, NEMF, GNG5, KMT2A, JUNB, MLXIP, ZNF683, GSTM1, SLC60A2, MRPL37, DCTN2, CYBC1, SH2D2A, ISCU, EFHD2, HSP90AB1, RALGAPA1, PKN2, FOS, CELF2, TMEM106B, HBB, REEP5, PSIP1, WASHC4, IFITM3, LDHA, CPNE3, PAG1, MED15, SSH2, CORO1B, RIC1, HLA-DQB1, DYNLRB1, PHF20L1, CHD1, PIM2, TBX21, NT5E, PCBP2, PPM1B, BIN2, WDR83OS, ZFC3H1, NINJ2, PPP1R18, CLPP, S100A10, JPT1, LMO7, HLA-DRB1, AMZ2, LGALS9, MEF2A, P4HB, AUP1, TGFBR2, NR2F6, UPP1, SENP7, RNF7, SPG7, PRKD3, MYDGF, ATP5F1D, PUM2, ABO, SENP6, CUL5, DDX3Y, ARL6IP5, NFKBIA, ITSN2, SMIM12, ANKRD44, LTN1, PPM1K, UTY, GRAMD1A, ZNF426, FAS, DRC8, SMDT1, SSR4, CDC40, IGFBP3, PIM3, PLAAT4, EML4, CD70, ARPC3, PDCD5, FLNB, TTC24, FUS, PRRC2C, CUX1, ARL6IP4, GZMA, ZFAND4, COX5A, ZNF493, TCF12, MTR, H1-4, SSR2, ARPC1B, HLA-DRB5, RCC1, HIF1A, PLCL1, PLP2, ELF1, CD248, GLIPR2, GSTP1, USP15, FBXL8, COXFA4, NOSIP, XCL1, GLUL, NUP43, BPTF, H2AZ1, BCL9L, N4BP2L2, ANXA5, DDIT4, CAMK1D, NIPBL, MAML2, CAPN2, GNLY, BTG1, NCOA3, MAP1LC3B, MRPS12, TNFRSF14, UTP23, RAC2, RBM25, PRAG1, ERCC6L2, ARGLU1, AK5, PDK1, OGA, COX8A, RNMT, SEMA4D, SELPLG, TBCK, CYB5R3, PLAC8, UBE2I, ARID1B, PDIA3, CCNL1, CEP350, RGCC, LSP1, NME2, SEC11C, HLA-DPA1, GTF3A, ARID5B, CDK17, ZBTB20, DYNLT2, CD63, AFF4, RAB3GAP1, VOPP1, CDKN2D, SERTAD2, SUPT4H1, MBNL1, ISG15, ZFP14, CHMP2A, EDF1, SDF4, RNF167, PPIB, NAP1L1, SDHB, CES1, PPP4R3B, RNPC3, SCAND1, WSB1, PARK7, PGAM1, ZNF10, PUS7L, MAN2B1, GSTK1, CASP1, SULT1B1, PCBP1, MEI1, MT1G, LAIR2, PSMC1, BUD31, UTS2, TTC3, TRIM44, GPI, GZMH, MYO1G, DENND2D, MDH2, CXCR4, MICU3, PNRC1, OXA1L, HERPUD1, BCLAF1, LCLAT1, NDUFAB1, HAX1, ZYX, FCRL6, BTLA, CENPV, CD3G, KLF2, B4GALT1, CCL3, ISG20, CD99, GBP5, NUDT2, ARF5, DHX36, RASSF3, NDUFA6, NSD1, ATRX, MGST3, GNG2, GSDMD, PPP1R2, FRYL, AKTIP, PCBD1, HNRNPD, CDKN2A, GIMAP2, ABT1, LUC7L3, REV3L, MPST, ATP6V0B, BLVRA, HBA1, MRPL54, STT3B, MRPL43, CDK13, CAMK4, TMEM41B, PTMS, S100B, CHD3, CSTB, PRR13, DOCK10, TAF7, CASP4, ADGRG1, SF3B4, WNK1, DDOST, NCF4, MRPL41, CD74, NUCKS1, ZNF302, EIF4A2, HLA-DQA2, XCL2, ACTN4, CLU, MYD88, PKM, CNST, TRABD2A, LAG3, CD79A, FAM13A, TGOLN2, MYOM2, LDOC1, JAK1, NOC3L, TTC14, TRADD, PRPF38B, SET, TMIGD2, MRPL10, PHF3, CBL, VIM, EPB41, CCR4, ACTN1, C12orf75, HSPH1, ADGRE5, NDUFV2, CERS6, PSMA7, MAP3K2, APRT, NRIP1, PTGER2, NBPF26, SUB1, PCSK5, ANXA11, ASH1L, OVCA2, CR2, NUCB1, UBXN4, COMTD1, YBEY, TNFAIP3, NCBP2AS2, HNRNPH1, HIGD1A, GPR15, SNRPB, CST7, TRIM56, YWHAQ, FOSB, SIGIRR, IER2, SIVA1, TNRC6B, ELOVL5, CMPK1, ZNF75A, TRNT1, SERINC5, PBXIP1, ARF1, PSME1, PHYKPL, TAGLN2, SLC16A10, PSMC3, KRIT1, UBE2J2, CDK12, DOK2, CAPG, ERN1, GTF3C6, TTC19, PYCARD, FGFBP2, NSUN6, ARFGEF1, APH1A, LUC7L2, ATP5PD, SRRM1, RBL2, HLA-DPB1, CMC1, RASGRP1, RPRD1A, CRLF3, PURA, KRAS, SLFN5, NHERF1, TRA2A, MYL12B, PXN, LRRN3, AAK1, TRAPPC1, APMAP, STAG2, NDUFC2, NDFIP1, SLC16A7, MXRA8, HELB, CISH, IPCEF1, PSME2, TEX264, GLG1, FLT3LG, CALR, CD164, EMD, OPTN, SLC39A10, KIF9, TRAF3IP3, CSRP1, IL17RA, ARIH1, VPS28, PPP1CA, IRF1, REG4, BAZ1B, TMEM165, APOBEC3G, HOPX, EDEM3, CHORDC1, UFL1, SCAF11, SRSF1, TMC8, UBE2V1, PRDM1, TASOR2, PCF11, TNKS2, NPDC1, ACAP2, HNRNPU, OTUB1, HSD17B12, TXK, USP9Y, METAP1D, TMEM123, TMEM179B, ADAM8, STX17, PLAAT3, CCNH, DBI, STK17A, MSL3, CXCR3, TMEM131L, UBXN1, NBEAL1, GATAD1, PNISR, UBE2E2, RAB9A, MYO1F, SHPRH, SRRM2, DNAJC15, RC3H1, GPATCH8, F2R, HLA-DMA, SERPINB9, CARD16, PRF1, ZNF638, CCL3L1, NPAT, AURKAIP1, CHD6, LYZ, CLEC11A, KDM2A, NIBAN1, SF3B1, RNF144A, NREP, KANSL1, S100A11, HERC1, SLC7A6, PTPRK, IL10RA, SRGN, HNRNPLL, SEC22B, SOCS1, MAP4K1, PCM1, CHD2, TMEM219, LMNA, UFD1, FLNA, COMMD4, SLC38A1, RESF1, JAKMIP1, ALOX5AP, PSMC5, MVP, OXNAD1, RABAC1, URM1, NFATC2IP, DSTN, HSF1, PIM1, JMJD1C, ZNF609, RPAP2, IFITM2, RALGPS2, TNIK, GPR171, DDX42, ERP29, SLC4A10, TNIP1, KHDRBS1, SRSF2, SH3BGRL3, RAN, SAP18, RSRP1, ARRB2, LBH, CNOT4, INPP4A, CCDC107, GUK1, PFKL, NRCAM, AKAP9, PSMF1, KDM5D, SESN1, SELL, ARHGAP15, CCL4L2, FAM107B, OGT, PLCB1, CTSA, BBLN, CD96, STK26, DUSP1, PSMB8, ADD3, ZNF141, CAPN7, BCL2L1, GZMK, SLC3A2, ARHGEF9, ARID1A, TUBA1C, LARS1, GLIPR1, KDM5A, ATAD1, COPE, WAS, BRAF, GATA3, CCR7, CTSC, PSMB9, ITFG2, CRTAM, PAXX, PRELID1, FNBP4, PSMD8, WDR36, EIF3G, PPP1R15A, PFDN1, SRP14, DUSP2, AHNAK, FBLN2, RETREG1, IFI27L2, FCGR3A, POGZ, DPYD, PHF14, NFAT5, HBA2, SEPTIN6, PRMT3, HLA-DRA, PTTG1, SNX17, TENT5C, APPBP2, DEMA1, LGALS3, C1orf21, STK17B, RHBDD2, FOXP1, TLE4, SNX9, RNF187, HIGD2A, BIN1, PPP1R3E, ROBO1, GAPDH, CLEC2D, UPF2, SRSF11, COX6A1, LGALS1, ATP6V0C, C11orf98, BRK1, UBE2L6, ABLIM1, TCF7, ACTR2, TIGIT, RICTOR, ZMAT1, DNMT3A, CAPN1, PRPF8, RAPGEF6, HLA-G, SHISA5, S100A8, ITGB1, NDUFA12, MAPK1IP1L, PIAS1, EIF4H, BCL11B, SFPQ, IL32, GADD45GIP1, SYNGR2, GCC2, STX16, TUT4, C19orf53, R3HDM2, MALT1, ANXA1, RALY, PRDM2, RHOG, CLIC1, PRDX1, WBP2, SLC12A6, CREBZF, CHCHD2, ARPC5, NKG7, PTPRC, GABARAP, NBPF20, KXD1, DYNLT1, THUMPD1, TIA1, SNRPC, PRMT2, ATP6V1F, SUZ12, TTN, EIF3E, SSNA1, TRMT13, SECISBP2, SLC75A1, PIN1, TNRC6C, CLDND1, PI16, ANKRD17, SMCHD1, LENG8, HMGB2, SCML1, RBM39, PDE7A, CCL4, RBM8A, CD2, LRPAP1, CDC37, PSMB6, IL2RB, SELENOK, CD5, NUCB2, FAM117B, SLC38A2, S100A9, PRKACB, NDUFB9, EMP3, SURF4, ADRM1, PSMB10, PSMB1, TCF25, PDLIM1, DENND4C, ETS1, UFC1, GMCL1, TCIRG1, MT1X, ZFY, EZR, ANXA2, CELF1, RUNX1, HLA-DQA1, TNFRSF18, SPEN, FXYD5, TXN, RBCK1, SF3A2, CRIP1, S100A4, ARHGDIA, LRP10, DEFA3, TPI1, RER1, SLC25A45, JAML, ZNHIT1, RASA2, CREB1, SOD1, DGCR6L, NUAK2, ARID4B, NFKBIZ, PDE3B, SMG1, NELL2, TMEM168, SETD5, APOBEC3H, RELA, DIP2A, GET3, NIN, LIME1, BSG, LMBR1, PDIA6, RNPEPL1, RNASEK, PTPRCAP, COX5B, MCRIP1, KPNB1, DNAJB14, SERPINE2, KMT2C, SRI, CDK2AP2, TUFM, PAK1, ADAMTS10, ZBTB11, TIMP1, LEF1, BACH2, TMEM263, SYT11, RCAN3, NUP58, PPDPF, EIF1AY, ITGB2, FNTA, NDUFB4, MYL6, CD69, SAP30BP, GPBP1, S100A6, PPP2R5E, MRPS34, MON2, MDM4, TSPO, TMEM160, MAP3K8, YIPF4, IKZF1, HSP90AA1, FBXW5, NBPF19, ARPC5L, NDUFB10, THOC2, ICAM3, PCMTD1, XRN1, SHKBP1, TALDO1, DHRS7, ESCO1, CEBPD, IL7R, DICER1, APBA2, RBM26, ANXA4, CRIP2, ABHD14B, DPP7, SOX4, DDX17, ZMYM2, SOCS3, TGS1, ITGA6, YTHDC1, DIP2B, SMARCC1, MARCKSL1, UCP2, SRA1, TBCB, RIPOR2, LNPEP, UBE3A, SNRK, LYAR, VPS13A, ITGB1BP1, ZFP36, SATB1, ZNF292, MMP28, SPSB3, MRPL34, RILPL2, JUN, BATF, MYCBP2, SEC61B, CHD7, RIF1, ZSCAN18, ZBP1, MAP3K4, RELCH, TC2N

Column: 13238_2020_762_MOESM2_ESM.xls-Supplementary_Table_4B-Unnamed_1
Caption: Supplementary material 2 (XLS 3266 kb)
Genes (862): BRK1, BPGM, TRAF3IP3, PSMA1, RNPEPL1, HLA-DPB1, ZBTB7A, MDH2, TMEM106B, BIRC6, EMG1, TRAPPC6B, SRA1, C11orf21, ACTR3, PRR5, LPIN2, RNPC3, BCL9L, MRPL34, AKAP9, PTPN22, IL2RG, AREG, ATP2B4, CORO1B, RRBP1, PSMA4, GOLPH3, TUBA1A, TUFM, HLA-DQB2, TNKS2, DRC8, DUSP2, SETD2, EEF1B2, NSF, ISCA1, RCAN2, EDEM3, MS4A1, HNRNPH1, CLPP, VIM, MAP3K4, XPO1, CDK17, PPP1R15A, ARHGEF3, BAZ1B, SLC16A7, SHISA5, SELL, KPNB1, CHMP2A, CREM, MYSM1, MYLIP, FUS, BAZ2B, ITSN2, RAP2B, NDUFB4, VPS4B, OVCA2, CERCAM, DHX36, SUB1, UBE2J2, MTR, MYOM2, NAA10, GUK1, MTPN, IFI27L2, EMC4, ARL2, LSM7, FCGR3B, PLCB1, ITM2B, EEF1E1, GZMH, SDF4, SYNCRIP, TRIM38, LNPEP, MAD1L1, LUC7L3, SETD5, PUS7L, TBCA, TMEM160, PSMD9, CCDC124, AGL, JAK1, AGGF1, CHD9, SHPRH, C19orf53, PIK3CG, DOCK10, DDX42, RWDD1, GABARAP, CCAR1, FNBP1, STMP1, KLHDC3, LGALS1, GOLGA4, GPR174, ATP5PD, CAMLG, DDX24, HLA-DPA1, CASP8AP2, MAML2, SNRPC, KMT2C, SPG7, ZNHIT1, PSMC3, UBXN1, ZNF493, HLA-DQA1, PLSCR3, PCF11, DDIT4, IPCEF1, GPBP1, DTHD1, ATM, NAP1L1, MRPS24, KDM5A, SOD1, IGFBP7, C9orf78, CCNL1, CNOT4, ARHGEF9, MAN1A2, FXYD5, HERPUD1, PSMA2, CCL4, AP3M2, ZMAT4, RNF166, TMEM123, NAPRT, NDUFB2, SYS1, STK4, PLAAT3, PPDPF, FNTA, SCFD1, ZFP36, DYNLRB1, NDUFAB1, MPST, MT1G, TMEM181, BIN2, TMEM131L, GOLM1, PHF14, RIF1, IGFLR1, DIP2A, ARIH1, BORCS7, DCK, ANKRD17, PPP3CC, DAPK1, CDC40, HINT1, BHLHE40, STK17A, ARL6IP4, PDE4A, LRCH1, NME2, PRDX5, VPS37B, CLEC2D, CEP350, CD55, SLA, NFATC2IP, CX3CR1, GSTM1, PBRM1, ARPC5, DNAJC4, CRIP1, NDUFA6, ATP6AP2, JTB, SLC75A1, MRPL40, MRPL36, KMT2A, NICOL1, GYPC, NABP2, SH3BP5, C16orf54, CDK12, LTN1, CEMIP2, NDUFA13, MRPL54, KRAS, LIME1, KIR2DL1, BZW1, DUSP1, NFAT5, TMF1, LUC7L2, THOC7, SLC15A4, SYTL3, RABIF, ZC3H6, ZNRD2, CLDND1, S100A10, PSMC5, APRT, CCL4L2, LDOC1, XRN1, TRAPPC1, NOSIP, UPF2, ASH1L, ZFP14, NELFE, RBM8A, OGT, STX7, PAK2, SNRPN, MAPK1IP1L, SMCHD1, SRSF11, SPSB3, GLS, AAK1, GNPTG, SYPL1, DIAPH1, G3BP1, URM1, HCFC1R1, TNRC6B, VTI1B, ATP6V0E2, DUS3L, TC2N, SMG1, LBR, ENPP4, GTF3A, DTD1, KRIT1, SCAND1, SH2D3C, ZNF292, SH3BP1, CCR7, PTMS, PFDN1, HLA-DQB1, JUNB, APPL1, THUMPD1, TAX1BP1, HNRNPU, ODF2L, UBQLN2, PSMC6, EEF1G, MYBL1, HLA-DRB5, ISG20, ITGB1BP1, PRKACB, TYROBP, ZDHHC12, GORASP2, PNPLA2, RNMT, LSM2, TNRC6C, DYNLL1, FUBP1, PMS1, MDM4, SLMAP, KIR3DL1, CNN2, DEFA3, DDT, SDHAF2, CISH, CD46, SLC25A5, NPEPPS, MBNL1, ERGIC2, SDHD, FTH1, EIF3F, NOC3L, VAV3, FAM32A, UBE2D2, PPP2R5E, ANKRD49, SDHB, SHOC2, S100A9, TMEM147, EML4, SLCO4C1, HBB, FIBP, MAP3K2, ALDOA, SYAP1, COX6A1, ZNF683, STOML2, PDCD5, NSA2, AP2S1, ATP6V0C, SLA2, RNF149, FRG1, MON2, KLF2, SZRD1, SLC60A2, FOS, SAMSN1, KDM2A, CPNE3, CD3E, RELA, TNFSF14, CSRP1, TAGLN2, ELOB, DNAJC19, SLC38A2, TECR, WIPF1, RAB5C, DICER1, PSMA7, BIN1, GAPDH, ANKRD36C, GLOD4, LY9, CSNK2B, SAP18, FAM120B, ISCU, SPON2, CHCHD5, ARL6IP1, NDUFA11, CELF2, CAMK4, SMIM12, ATP5MC2, RITA1, CD3D, KLF3, CAMK2N1, UBE2I, PCMTD1, MVD, SURF4, PTP4A2, RBMX, ZEB2, IFI16, COMT, SCNM1, TMEM87A, RNF187, RASGRP1, FCER1G, ARID2, SYNGR1, NDUFA7, ARAP2, LYN, CHMP4A, DBI, SLFN5, WAS, DGCR6L, ITGAM, GCSAM, AGPAT2, AHCTF1, ZFC3H1, UTS2, SUPT4H1, SNX10, HLA-DQA2, MRPS12, COX8A, R3HDM2, OGA, TPI1, LILRB1, CD226, EWSR1, PUM1, PTGDR, CD74, AURKAIP1, DCXR, LOC102724023, TNIK, COXFA4, NEIL1, GBP1, S100A6, SMIM10L1, HSP90AB1, MAP1LC3B, RCC1, PSMB8, AP1G2, PRPF8, SELENOK, CES1, PSMB6, USP10, PDXP, PTGDS, UBE2L6, CADM1, VCP, CCDC88C, LYZ, IL7R, H1-10, TEX264, C1orf162, PRDM2, ARF4, RORA, SCAF11, AUP1, RNF7, UHMK1, EMD, ZMYND11, PHIP, PARK7, AP2M1, LAG3, OFD1, GSAP, CD99, CD151, PSMB9, LAIR2, PGAM1, CCL5, RIPOR2, HNRNPA2B1, HIGD1A, CUL5, PNISR, FRYL, S100B, P4HB, PAPOLG, SF3B4, TUT7, EIF3A, SRRM2, SON, NFKBIA, ANAPC11, CAPN15, TNFSF12, CHD3, CALR, CBR4, ITGB1, RALGAPA1, CHD1, ARF5, HLA-DRB1, FOXN2, TRIM56, PROK2, TLN1, TRIM44, TTC14, N4BP2L2, NTN4, ENSA, BBLN, ATP6V1F, PAK1, EPC1, SLC4A7, ATP5F1D, RHOBTB3, PDLIM1, SEC11C, ACTR2, EIF3H, GIMAP2, B4GALT1, ELF1, MRE11, ZMAT1, UFC1, ROCK1, DEMA1, PTPRE, BCL11B, GON4L, GZMB, CASP4, CATSPER1, MYCBP2, PTPRCAP, RHOC, SS18L2, MT2A, PPP3R1, NDUFC2, RNASEK, RNF144A, HMOX2, UFD1, RBM25, ZXDC, NDUFB8, SEPTIN7, KTN1, SF3A2, SEPTIN6, DSTN, UQCRFS1, CYB5R3, LBH, DOK2, RBM48, CNPY3, SELENOW, CD48, WDR45, KLF6, LIMD2, TMED4, CD7, NFATC2, DNAJB14, DGKD, NBPF10, RAB34, NBPF19, PIK3R5, U2SURP, SPEN, SRP14, ADD3, PIGT, TMOD3, COX5B, PTPRM, PHF20L1, TUSC2, OXNAD1, NBPF14, PPM1L, ARHGAP25, UQCRC1, RALY, FNBP4, XCL1, HSP90AA1, NAXE, S1PR1, TGS1, RBL2, SERINC1, UBXN4, MAP3K8, YTHDC1, SENP6, USP8, RC3H1, ARGLU1, ANKRD44, TMEM165, CREBZF, ATP5MC3, LENG8, NDUFS5, PKN2, SH2D2A, UBE2V1, TMEM41B, ACAP2, CHD2, PPP4R3B, UVRAG, NUCKS1, RAMP1, PPP1R2, ZBTB11, DENND2D, SLC25A6, MYCBP, GATA3, RGS10, PPA1, HNRNPAB, COX5A, PTGER2, SFPQ, SMARCC1, ANXA11, TADA3, KHDRBS1, TMEM219, NAA60, TTC19, NDUFB9, RAB11FIP1, DPP7, VIPR2, VPS13A, SRSF1, EIF4H, LGALS3, AFF4, GCC2, PRSS57, G6PD, NME4, TRNT1, TRMT13, NDUFA12, CD70, TRAPPC2L, PCBP2, PRR14, TSTD1, DENND6A, NSD1, HLA-G, SH3KBP1, DOCK8, DCAF8, KAT6A, CD164, EMB, TAOK3, WSB1, DGUOK, GIMAP6, RUNX3, UBE2F, ZNF638, KIR3DL2, ESF1, PSMC1, SYNE2, PMAIP1, PLEK, HDDC2, U2AF1, CD8A, MRPL10, UBE3A, BDP1, HAX1, DNAJC15, ESCO1, HOXC5, CCL3L1, CD3G, CCDC14, PRPF38B, RESF1, MACF1, SF3B1, LAMTOR1, SRSF2, PRR13, JUN, SLC25A39, UTP23, NR3C1, FAM111A, NMT1, ABHD14B, PTRHD1, ZBTB20, CAMK2D, CD52, INO80E, CDC42, CCL3, ZNF397, CEBPD, ARFGEF1, NUDT14, ATXN7L3B, RBM39, DYNLT1, SET, TAF15, PWWP2A, SMDT1, RBIS, DENND4C, MAP3K5, UCP2, SMARCA5, TIGIT, BPTF, SAMD9, RAP1GAP2, WNK1, KXD1, JMJD1C, HAVCR2, THOC2, RABAC1, CHPF, NDUFB10, PNRC1, TSPO, PSMF1, MRPL11, RBM38, ATRX, ARID4B, OCEL1, KIF2A, CDK13, UBE2M, PABPC1, COX4I1, FOSB, PAXX, TNFRSF18, EEF1D, SRRM1, ICAM3, EPHA4, TCF25, NIPBL, H2BC15, FGL2, RBCK1, ZRANB2, NBEAL1, PKM, MRPL43, CASP8, NCBP2AS2, RCAN3, CDK2AP2, TSC22D4, PRMT2, UTRN, C11orf98, OTUD7A, CWC25, PATL2, ZNF80, C1orf21, LDHA, NKTR, PCBP1, KIR2DL4, RELCH, CDKN2C, GTF3C6, PRRC2C, PCSK5, A1BG, EIF3K, CD8B, RSRP1, HIGD2A, VPS36, INPP4A, PCM1, NUDT2, PPP3CA, MYDGF, CMC1, PYHIN1, ARHGAP30, CDKN2A, ZNF830, SEC61B, CXCR4, MRPL41, PDGFRB, ADRM1, TXNIP, OXA1L, ARHGAP15, SH3BGRL, ATAD1, GIMAP7, SETX, ARRB2, TTC3, IKZF1, CCNH, AP3B1, GADD45GIP1, PHF3, ARHGAP9, TERF2IP, CALM3, FIS1, YIPF4, SELPLG, TAF7, SLC39A10, XRN2, DDX17, DENND2B, SSNA1, PXN, CEP78, CHCHD2, TLE4, TMEM35B, MORC3, OPTN, SUDS3, PLP2

Column: 13238_2020_762_MOESM2_ESM.xls-Supplementary_Table_4C-Unnamed_1
Caption: Supplementary material 2 (XLS 3266 kb)
Genes (944): COMMD6, EIF3D, PTPN22, HSH2D, TRIM38, NUCB1, FOXN2, GSTK1, TAGLN2, SPAG7, SCAF11, PCNX4, HLA-DMA, MAT2A, GAPDH, CTSA, TEX264, HLA-DQA2, BBLN, TAF1A, EDF1, SCAND1, HNRNPD, ATP6V1F, USP47, TIMM10, MFNG, INTS11, AIF1, NSF, NBPF26, PPIB, UCP2, GPBP1, EIF3A, RC3H1, NOC3L, JTB, JAM2, LYN, RHOA, SNRPC, BIN1, APP, ATP5MC3, STAG3, ZBTB20, ST13, KLF6, UBE3A, PTPRCAP, MARCKS, OGA, SMDT1, NICOL1, NDUFB7, TMEM131L, APH1A, BAIAP3, NDUFS7, PHF14, PKM, USP8, PCBP1, UBE2J2, IFITM1, ANXA4, COX6A1, BBS9, COX4I1, ATRAID, ITGA4, EIF3L, MTPN, PPIP5K2, NDUFA1, STX7, SDHB, ZNF644, NOB1, KMT2A, BCL9L, KPNA4, TRABD, FOS, CASP4, SNRK, MGAT5, PRKD3, ZNF154, BUD31, CHD6, PAK2, ANKRD44, UVRAG, ITGB1, DYNLRB1, TSPO, BTLA, NUP58, GTF3A, DOCK8, NDUFV2, CHM, SRRM1, HNRNPA0, KDM4B, MARCHF1, GEMIN7, GTF3C6, PPP4R3B, FYB1, TNRC6B, MBNL1, CHD8, IFI16, EPC1, GUCD1, NFKBIA, PLAAT3, DPP7, PNPLA2, ERP29, CPEB4, RIMOC1, NIPBL, PRKACB, GNPTAB, OXNAD1, IPO8, COCH, JPT1, BAZ2B, BICD2, NOL7, TESC, CELF2, ACAP2, SERPINB9, PPDPF, EFR3A, EIF1B, EIF3F, ETS1, VSIR, AGL, VDAC2, ZCCHC7, NELL2, PPP3CA, GADD45B, RBBP5, LENG8, SF3B1, SENP7, SMIM26, NFATC2, LIMD2, STAG2, GADD45GIP1, THAP7, KLF10, CCNL1, LRPAP1, RBM8A, BTF3, PIK3CG, CORO1B, DUSP2, POU2AF1, PPP1CB, CHCHD5, COX6C, PRDM1, MVP, COX8A, ISCU, PSMD8, IL3RA, TPI1, ANAPC11, SAP18, SAV1, LSM2, PCBP2, APEX1, NDUFS3, SATB1, MRPL37, S100A11, PIM2, CRIP2, PLEKHG1, ZC3HAV1, S100A12, UHRF2, IWS1, BRAF, CAMK4, DEMA1, DBI, ELOA, OXA1L, NDUFB9, SMIM12, CYBB, MON2, ATP5F1C, GPATCH8, AUP1, FAM120B, PLEKHJ1, PCGF5, CCAR1, ZFP36, GNB4, RBM3, CNST, CHCHD2, UBB, ZNF10, RNF187, PRKAA1, NSA2, SHKBP1, JAK2, TCIRG1, WASHC4, ANKRD11, SELENOK, NDUFC1, ATRX, ATF4, ARPC3, RALGPS2, SLC4A7, ZNF296, UBXN4, ASH1L, PRICKLE1, TMEM106B, LGALS3, BICD1, EIF4EBP1, PPP1R10, ALDOA, UQCRB, PPA1, COXFA4, ZRANB2, NOG, IER2, VEZF1, LSP1, RABAC1, G3BP1, ARID1B, SPSB3, CYB5R3, PIKFYVE, STK17B, CHD3, SPEN, ERICH1, TNFRSF13B, TMA7, NDUFB11, UBE4A, WSB1, NBPF10, COL18A1, SPG7, HLA-DQB2, S100A9, PTEN, PIK3C3, PCDH9, GATAD1, HSPA8, TTC14, THEMIS2, IFITM2, TBCB, PEBP1, PSMC1, YTHDC1, DDIT4, CAMK2D, NSD1, MDM4, REV3L, VIM, RNF126, GMCL1, MYDGF, TUT4, SBDS, ATP10D, PIN1, SPTBN1, WNK1, KDM6A, PHTF2, P4HB, ZNF91, ZFP36L2, UGT8, PFDN1, PAPOLG, HS2ST1, SHOC2, AFF3, ADAM10, MYL12B, GUK1, TRAPPC1, KDM5A, HERPUD1, NAA10, LAMTOR1, TMEM123, RALY, MYC, DICER1, SHFL, ATP6V0C, DNPH1, UQCRC2, PSMB6, EIF3I, NOP53, RGPD2, SLC75A1, ZNF397, HNRNPDL, GPSM3, FRYL, ACP5, NCBP2AS2, BAZ1B, RSRP1, AFTPH, PSMC6, OST4, TUBA1C, EEF1D, SF3A2, COBLL1, WDR83OS, GLO1, ZFYVE16, PRR13, IKZF3, RIPOR2, TTN, NFAT5, RNH1, MRPL34, FXYD5, MSI2, ARL6IP4, PRDX5, NIBAN3, BCL7B, NBPF19, SENP6, PPP4R3A, MRPL21, IMPDH2, SERP1, SIGLEC5, ATP5F1D, RLF, RBM25, APPL1, GCNT1, ATP5PD, TRAF5, LPGAT1, RNF7, ATP5F1B, U2AF1L4, TMC6, SNU13, PSMA7, PHB2, ARHGAP15, KLF4, SAMD9, ADRM1, TUBA4A, ZNF652, CSNK2B, SMARCC1, PIM3, FCRL2, STRBP, BCL7A, IGBP1, CREBZF, DNAJC4, HBB, SSR4, ZEB2, THUMPD1, BRD10, CCNG2, DCXR, UQCR10, SLC16A7, RER1, CDKN1A, DCTN3, UBE2V1, NHP2, BCL11B, TBCA, CIRBP, CDK19, ZNF292, SH3BGRL, CDK13, BIRC6, PKN2, EFCAB13, ARHGDIA, SLC25A3, SERINC5, HNRNPA1, SNRPB, IFT57, AURKAIP1, SOCS1, MSL3, NBPF14, CD180, NR3C1, PCMTD1, SLFN5, PPM1K, ATM, LAMTOR4, POM121C, TBCK, PUS7L, CAPN2, RIF1, RBMX, RNMT, LCN8, FIS1, MRPL40, DNAJB14, HYCC1, UQCRC1, MDH2, ITSN2, ATP5F1E, PRDM2, TRIM56, HMGB2, GCC2, MRPL41, PDE7B, ANKAR, CD2AP, RASGRP2, CNBP, SOX4, USP34, CUTA, CAPG, EMC4, SLC25A37, AP2S1, APLP2, ATP5MC2, NBEAL1, INO80E, LAIR1, CALHM6, PSME2, LYZ, CST3, C1QBP, ATP5MG, CLPP, TMEM131, MAP3K2, RNASET2, PCIF1, LHPP, LNPEP, SHPRH, COL19A1, FAM174C, SUMO2, FLOT2, L3MBTL3, XPO1, UBE2N, EML4, SF3B5, PCF11, ISG20, KHDRBS2, ANTKMT, MRPL9, SMCHD1, TIA1, RAN, MYO7B, NME2, MSC, EID1, RCC1, RBM6, TP53INP1, SUB1, MACF1, ZMAT1, PSMB8, SESN3, ERO1B, DDX42, LAIR2, NAP1L1, JMJD1C, ENSA, DDT, THOC7, LEF1, WAS, TOMM7, SRP14, EIF3G, TUBB4B, JUN, S100A8, DGKD, SNX18, EZR, ARF5, HINT1, TAF9, ARHGDIB, CLIC1, RESF1, FCHSD2, ARIH1, JSRP1, NDUFB10, VPS4B, VPS41, PPP2R5E, LDHB, DDX24, MRPL43, TCTN1, CDC40, PSMB10, CLK4, KRIT1, CDC37, S100A10, NT5C, LIME1, SF3B4, SIVA1, RNASEK, BSG, CHD2, MYL6, NRIP1, RALGAPA1, UBA6, ZBTB11, MRPS24, PSMF1, IFI27L2, NUCKS1, S100A6, CSRP1, MRE11, RHOG, SEC11C, IFITM3, MICOS13, LY6E, IL7R, OTUB1, TALDO1, CD99, FGD2, PHF20L1, VOPP1, EIF4H, HSF1, KPNB1, DPYD, SWAP70, PDCD5, MTMR10, NKTR, TMF1, CALM1, TRAPPC6B, EMD, TCF12, MCTP2, NPM1, TRADD, BCL11A, RASA1, PLD3, MTR, NDUFB5, EEF1B2, ADD3, DUSP6, NDUFB4, OGT, SETD2, UBXN1, MCRIP2, LUC7L3, CPNE5, RERE, FCRL1, NME4, CXCR4, TUFM, CCDC14, WDR48, SEC61B, MRPS12, ZNF638, DDX17, CD200, JOSD2, ILF2, ZDHHC21, UBE2L6, MRPL11, ANXA2, TRAPPC8, SSNA1, RBM39, CRIP1, RIC1, LYST, ABO, ACP1, BCOR, ATP5F1A, CTSH, CHCHD10, MAF1, CNOT4, PDLIM1, MYLIP, PCM1, RB1CC1, VPS13C, UPF2, PSMB9, UQCRFS1, GRINA, TMEM219, RBM26, FAM111A, THOC2, MYO1G, ABT1, OAZ1, EIF3K, GSTM4, TRMT13, UHMK1, COX7A2L, RAC2, PLAAT4, SSR2, IL6ST, CERT1, APPBP2, NEK7, ZFC3H1, MEF2C, KRTCAP2, CYC1, ERGIC3, DDIT3, COX5B, APC, UBE2I, ACTN1, H3-3B, NDUFS8, SNRPD2, DNAJC19, HELZ, SLC25A6, GPI, NSMCE4A, PRPF38B, AAK1, PARK7, RBL2, ERBIN, TKT, LMNA, GMFG, CEPT1, LRRN3, CASD1, CCR6, DNAJC15, KXD1, VAV3, IKZF1, BPTF, MIF, HMGA1, DAPP1, MRPL54, CLEC2D, EIF2AK3, GABARAP, CD3G, ZNF736, SUMO3, SH3BGRL3, TMEM14B, HSPH1, KLF2, PYCARD, HACE1, FNBP4, GPR15, LGALS1, NDUFA6, TCF7, CCDC85B, SLC39A10, UQCRH, COPE, CHD9, NDUFAB1, TXN, EP300, ANKRD17, ICAM3, SRSF11, DDX39A, ATP6V0B, AVL9, MORC3, SIGIRR, UBE2D2, AEBP1, FBL, SLC25A39, PPP1CA, TBXAS1, MALT1, NCF4, ATF7IP, ATOSA, CEP350, URM1, EPB41, COMTD1, RAB33B, FKBP8, SNX17, ABLIM1, GOLGA4, LRCH1, FOSB, SLC38A2, ARFGEF1, GAPT, DIP2A, HIGD2A, LAPTM5, CCNT2, BTAF1, MYO1E, ZNF581, CBLB, PAXX, HLA-DRB5, PDS5A, PRRC2C, SYNGR2, MAML2, PUM2, SDF4, TCF4, ZMAT3, S100B, PSMB1, TGFBR2, ZNF217, SLC38A1, PTP4A2, OPN3, SLC12A6, SELENOH, DENND4C, APRT, FAM13B, CNPY3, ESCO1, CCDC167, EEF1G, TSPAN13, USP15, RASGRP1, LBH, OFD1, SERF2, PRDX1, HLA-F, MYCBP2, C19orf53, GSTM1, ZSCAN18, NUDT2, ARID4B, SCN3A, PSME1, TNKS2, PMEPA1, ABHD14B, BACH2, ARF1, BIN2, GPX4, ARPC1B, TMUB1, UBE2D3, PDE7A, ANXA11, AK8, FCER2, CLEC17A, TOR3A, SNX10, TRIM44, NFATC2IP, LTN1, HNRNPU, ROCK1, CCND3, ZNF141, POGZ, PHB1, TMEM168, KMT2C, SETD5, PARVB, CUL5, GTSF1, ELOB, BIRC2, ELOF1, COX5A, XRN1, SETX, EIF3H, SHISA5, UTRN, TRMT1L, KMO, SQSTM1, MAP3K1, FCRL3, GNG5, N4BP2L2, CD8B, HAX1, IMP3, DHX36, CORO1A, SELENOW, WBP2, STIM2, SLC25A5, JUNB, ATF5, MRPS21, ALKBH7, YBEY, CCDC141, HSPBAP1, SOD1, GNG7, REX1BD, LSM7, R3HDM2, VPS28, DIPK2A, BLTP1, NME3, GSN, ANKRD36, ACTR2, NBPF20, KIAA0040, UFC1, RUNX1, PHF3, ZNF493, HAGHL, RNPC3, CNTNAP2, FAM107B, SRSF1, CALR, CSTB, AKAP10, SUZ12, TSC22D3, RBCK1, BLK, VCAN, APOBEC3G, PLP2, SLC3A2, AKAP9, WARS1, PLEKHA2, LPP, CHD1, PLD4, SFPQ, PAX5, REL, FOXP1, TNFRSF14, ANP32B, PARP3

Column: 13238_2020_762_MOESM2_ESM.xls-Supplementary_Table_4D-Unnamed_1
Caption: Supplementary material 2 (XLS 3266 kb)
Genes (873): COX6A1, LITAF, PSME1, TNFAIP3, LYPLA1, TERF2IP, KMT5B, SMIM10L1, PSMB8, PRKDC, LAP3, RIN1, GADD45B, CYSLTR1, TMEM123, MARCHF1, PPP3R1, EIF3E, DYSF, CDK5RAP3, LILRA2, PNPLA8, EFR3A, IRF7, MEF2C, TMEM243, GNPTG, NDUFAF3, C16orf54, SLC11A1, ABRACL, ATP6V1G1, KCNN4, TTC3, CARD19, N4BP2L2, MKNK2, PQBP1, BKGD, PPP1R2, VMP1, OSTC, RNMT, DNAJA2, ZNF770, CDC37, ACTR2, SMIM15, STX10, COPB1, SRRM1, STAT1, REEP4, NBPF14, RHOC, CXCL3, MT1G, NR1D1, DEMA1, TMED10, AKAP10, GPBP1, RIMOC1, PYCARD, RAB18, MGST1, DDT, HNRNPA2B1, UPP1, MACROH2A1, RASGRP2, MAN2A2, PCMTD1, SETX, TSPO, PTGES3, NUCB1, ITGB2, FAM3B, BBLN, NFKBIZ, NBPF19, AGGF1, TRIP11, BTF3L4, NUCLEOLIN, ADAM10, LSM7, SHISA5, IL6ST, CIAO2B, STAT6, HNRNPH1, ALDH1A1, TMEM167A, LY6E, SCNM1, RSL1D1, PRMT2IP, OSBPL11, PPIP5K2, SERINC2, SDCBP, PAXX, PEX39, APRT, VSIR, MT2A, ZNF581, GPN3, ARL2BP, ASH1L, WARS1, PLEC, FLOT1, HBEGF, MRPS24, AP1S2, CXCL8, TRIAP1, SRA1, GSPT1, HSD17B11, ISG20, ECE1, OGFRL1, ZNF207, SERPING1, RHOG, SMIM29, DDX6, C1D, POLR2A, MICAL1, ADRM1, OSTF1, TIMP1, NAMPT, ATF3, AHR, CD164, CRTC2, SCAND1, UVRAG, SHOC2, CBR1, MEGF9, PMAIP1, TIMM17B, ME2, GBP2, DUSP2, HNRNPU, CENPX, TNF, SEC63, MAT2A, SSR1, SOCS3, UBXN11, TRAM1, NCBP2AS2, AMPD2, AP3S1, DPYD, IFITM1, ADM, GRK2, SLC3A2, CELF2, SEPTIN7, PTBP3, JUNB, UBE2E1, IER3, C11orf98, SCPEP1, MAN2B1, DDX3Y, APOBEC3A, PDCD6IP, PCBP2, OARD1, MYADM, CDKN1A, MMADHC, MT1M, ADISSP, CAPNS1, COMT, SFPQ, CX3CR1, RAP1A, TWF2, SH3BP1, TMOD3, PSMB6, SPEN, PTCH2, CANX, AGPAT2, CCNL1, NLRP3, H2BC12, CHD9, TMX4, TMEM154, SAT2, DUSP6, GAA, DDIT3, TLR1, DUSP23, AP2S1, KCNAB2, ACCS, SET, ACER3, ITPRID2, HDAC9, ERH, PHF20L1, FCER2, PGLS, SPTSSA, DHX36, USP10, SLC40A1, THEMIS2, CAPN1, CSNK2A1, PER1, UQCRC1, NR1H2, VMA21, IL7R, APPL1, SMIM14, CDK2AP1, EIF3K, RAB1A, SELENOF, SMARCA5, EIF4A2, CSDE1, LILRB1, XPO1, TSC22D3, RBM8A, SHTN1, GABARAPL2, SENP6, MRPL41, TMEM219, OLFM1, TBXAS1, JOSD2, NDUFS8, CEBPZOS, ADD3, RGS10, PNPLA6, MVP, EIF2S3, SPSB3, UBE3A, TRAPPC8, IFI16, ESD, CLCF1, HDAC2, PKN1, BTG1, TNKS2, ZFAND6, PPP1CC, MFSD1, LUC7L3, TOB1, UCP2, HNRNPA3, MSL3, ARL5A, NIPSNAP3A, NUCKS1, RBBP4, CYCS, NBEAL1, FERMT3, EVI2A, CD83, SRSF1, CUL5, BICD2, IL13RA1, ADAMTS2, CD36, PFKL, CAT, LEPROT, CRISPLD2, P2RY13, NAA10, RCC1, ARF6, MRPL14, SKP1, CD68, YWHAH, HSPA6, DNAJC4, IBTK, ARFIP1, VASH1, BAG6, POLR2L, CIAO2A, CSTB, MARCKS, IFITM2, PLP2, VPS13C, G6PD, PLAUR, USO1, NR3C1, WAS, HYCC1, RGS18, MMP17, OASL, HBA2, PILRA, GRN, MNDA, MT1X, ARHGAP15, HCFC1R1, PRKCD, LAMTOR1, HMGB1, RNPEPL1, NRBF2, METTL9, TOM1, MIS18BP1, TNRC6B, TAPBP, SNX3, GDI2, CPEB4, PPP6C, NELFE, PAIP2, KTN1, CD48, PLA2G7, COMMD8, G0S2, RNF213, KRCC1, TMF1, SELENOW, AFTPH, GPX4, MEPCE, HMGA1, FXYD5, RABAC1, ANKRD44, USP8, ACAP2, SEC61G, ECHDC1, MX1, MRPL54, PLAAT4, MAP3K11, LSM8, DICER1, SNX10, STAG2, TMX1, FAM107B, HLA-DQB1, NAAA, NAGK, GAPT, NIBAN2, SOD2, USP48, HSP90B1, VBP1, PAPOLA, EVI2B, ZNF217, JMJD1C, ARHGAP9, LY96, KLF4, SHKBP1, SCP2, PLXDC2, CDKN2D, ICAM1, LGALS2, PDE4B, LARS1, WASHC1, EIF4H, TNFAIP6, TMEM9B, CCL4, ISG15, POLR2E, SIGLEC14, CERT1, ANPEP, FCGR3B, CHMP5, EIF1B, CDC42, CPED1, HMGN2, HBB, MYD88, ARRDC1, HNRNPF, LYST, RNF125, HLA-F, HSPA1A, CITED2, TAGLN, UBE2L6, STK4, CTSD, EMD, MALT1, CLEC12A, GPR65, GRINA, UBA7, SELENOT, FLII, DNAJC3, PSMC6, UTS2, DNAJC15, RNASE6, PLCB2, SMCHD1, CHMP1B, SMDT1, HHEX, KXD1, R3HDM2, GUK1, LAPTM4A, SNX6, ITPK1, HSP90AB1, CD53, MYO1F, ATP5PD, RNF146, RANBP1, DMXL2, MON2, LILRB2, SPCS3, CHPT1, NBPF10, VPS35, HK3, RNPC3, HIGD2A, PNRC1, NR4A1, CD300E, TLR7, ZNF296, ATP5F1D, PTPRC, NFKBID, RAB11FIP1, PCF11, BIN2, SIGIRR, MAP3K2, MOB1B, CLEC4A, MOSPD2, ADRB2, SAMD9, A1BG, AP1B1, PKM, UBALD2, ZNRD2, PPP1R15A, ZNHIT1, RBCK1, EIF3M, TAF7, MT1E, HLA-DQB2, CNOT6L, CEP350, COX8A, CCDC12, MYDGF, EI24, HMGN1, ID2, PLXNB2, ARPC1B, CCL3L1, PPDPF, FAM174C, SBNO2, FN1, NINJ1, COX5B, GLUD1, IRF1, SGK1, WDFY2, FAM110A, SERINC1, EEF1G, ACTR3, SRP9, ZFP36, NXF1, NFKB2, SLC43A2, ZNF524, HLA-DQA2, NPM1, IER2, RAB32, CMPK1, EHD1, SCOC, RESF1, NCF4, NDUFA1, MEAF6, MRPL11, CSNK2B, ANKRD13D, DDX17, ARID1B, MRPL36, ARL6IP5, YBX3, MORF4L1, MCRIP1, IFNGR1, ELF1, RAB29, LRRK2, PRPF38B, DNAAF1, PSMA7, PECAM1, C19orf53, XRCC5, UBE2E3, KHDRBS1, EDEM3, KLF2, RTN4, RNASEK, PLCB1, ATRX, CPVL, HCK, FOS, UFL1, CALM3, CLEC7A, BNIP3L, AKIRIN2, ATM, MBNL1, SERPINA1, WBP2, SMNDC1, OAS1, KLF6, ZRANB2, FNTA, COPE, TLE4, PHLDA2, SLC2A3, RSL24D1, LAMTOR3, CRIP1, YWHAZ, SNRNP200, RHBDF2, SRSF2, MGST2, ANAPC13, GBP1, BCLAF1, FURIN, HBA1, PPP4R3A, ZBTB10, CYBB, PSMD8, GTF2A2, RAB24, OLA1, GMFG, CD180, UBA1, PDCD5, C19orf38, PEPD, RHEB, RBL2, CCL3, SRSF11, COMMD4, RNPEP, PSME2, F13A1, RNASEH2C, TMEM230, UTY, TAP1, OTUB1, RAB20, UBL3, ALKBH7, CFP, MIIP, H2AJ, TMEM170A, SLC75A1, ARAP1, CCDC85B, NIPBL, RETN, TXNL1, RHOT1, CNIH1, FLNA, ANXA5, ITGB1, MED30, MT1F, PLAA, RTN3, C9orf72, S100A10, DDIT4, LYN, TAX1BP1, PHC2, MXD1, EIF2S1, UFM1, TASL, PLEKHO1, GSTK1, ANAPC11, SULT1A2, ASGR1, RNH1, PTP4A2, TXNIP, GLIPR1, SNAP23, FBXW5, CCPG1, PFKFB3, LSM14A, ATP6V1A, RBKS, NKTR, PSMB9, KPNA4, MDH2, MAN1A2, ADAM15, PCBP1, LGALS9, SCAF11, SQOR, SELPLG, ATP5MJ, SOS2, VAMP5, MYO1G, EIF3A, DPP7, BCL2A1, NDUFB9, ARRB2, PSMC1, STX7, LMNA, TCN2, ARL4A, LAIR2, MAP3K8, UBXN1, TNFRSF14, AURKAIP1, SIVA1, RAD23B, G3BP1, OCIAD1, SELENOH, EIF4B, KRT10, CD86, YBEY, TCIRG1, CALM2, IFITM3, SYNCRIP, OSM, THOC2, TAGLN2, NFKBIA, EGR1, MAT2B, SNRPB, SNRPB2, LRP1, PLEKHO2, EIF4EBP1, CIMAP1B, AASDHPPT, SIRPB1, FPR1, CPNE3, TMEM165, TRABD, ZNF644, ARPC5, PRDX3, C12orf57, FOSB, AQP9, SYPL1, KCTD12, ARMC10, AMD1, AP1G2, GOLPH3, CD14, GSDMD, RSRP1, SRSF9, PDCD10, RBM4, IQSEC2, PDIA6, DYNLL1, CXCL2, HVCN1, PIP4P2, WASHC4, SLC46A2, ZNF638, AFF4, OSBPL8, SNRPD2, BCL3, GNAI2, GGACT, LILRA5, DRAP1, IMPDH1, CD302, SIDT2, TOMM20, GNAI3, TBCB, SDHB, TMEM50A, ATP6AP2, PLAAT3, PBRM1, CLEC4E, UFD1, PRELID1, XRN2, PSMB10, BIRC6, CAPZA1, RIN3, CTSH, NME2, ZC3H12A, DEFA3, THBS1, FGR, DAPP1, LNPEP, NDUFA7, CLIC1, PNPLA2, MDM4, MRPL21, TUBA1A, TNFAIP8, CAPZA2, ID1, TMEM35B, MTLN, SNRPE, PIM3, HACD4, SS18L2, SUMO1, CYB5R3, CASP4, RCBTB2, MOB1A, IL10RA, TMEM71, RBM39, DNAJB14, TPST2, TTC14, IL1B, USP33, PSMA4, DCPH1, PROK2, UBE2J1, SCYL2, IL1R2, EIF4E, EMB, BZW1, NAP1L1, HLA-G, NUDT14, SKAP2, ARF4, ATF5, TMCO1, RAP2B, RAP1B, NAPRT, GBP5, AP3B1, CD46, MGAT1, EIF1AX, HSPD1, COX5A, YIPF4, GNAQ, FIBP, LTN1, LSM6, RBM3, ABCE1, PTGER4, CCL4L2, DNPH1, MYL6
